Paper: PMC3499147
Source: Rummagene, which extracts columns of genes from supplementary tables. Genes are given as human symbols even where the study used another organism, and not in the table's order.

Column: 1297-9716-43-70.pdf-6-KPNAI
Genes (5): MUC13, MUC20, MUC4, MYLK, SLC12A8

Column: 1297-9716-43-70.nxml--Gene_name
Caption: In 1995, when it was found that the interesting locus was situated on SSC1**3**  An overview of the SNP in positional candidate genes associated with the ETEC F4ab/ac phenotypeACK1KIAA0226KPNAIMUC13MUC20MUC4MYLKSLC12A8TFRC
Genes (8): MUC13, MUC20, MUC4, MYLK, RUBCN, SLC12A8, TFRC, TNK2
